Gene lists read by software from the paper's tables and supplementary files (Rummagene). Names were converted to human gene symbols, whatever the organism studied; row order is not kept.

Genes (12): APOA2, CALR, GSN, HPX, HSP90AA1, HSP90B1, HSPA5, LDHA, PPBP, PSMA6, VIM, YWHAE
Column: 41598_2019_Article_42287.nxml--Gene_symbol
Caption: results and to perform complementation. A total of 341 proteins were identified, of which **2**  Information concerning the protein-protein interactionGSNLDHAHSPA5HPXHSP90AA1APOA2CALRHSP90B1PPBPPSMA6VIMYWHAE

Paper: PMC6451033
